Source: Rummagene, which extracts columns of genes from supplementary tables. Genes are given as human symbols even where the study used another organism, and not in the table's order.

Genes (9): GAPDH, MICA, MICB, RAET1E, RAET1G, RAET1L, ULBP1, ULBP2, ULBP3
Column: Table1.docx-0-Genes

Paper: PMC11772361
